Source: Rummagene, which extracts columns of genes from supplementary tables. Genes are given as human symbols even where the study used another organism, and not in the table's order.

Genes (41): VWA7, COL11A2, IGSF9, ANK1, CYB5R3, MAST4, FGR, FCGRT, TMEM119, PHKG1, DMTN, KCNK6, RASSF2, SLC25A25, IL1R1, GSE1, RXRA, RHBG, PITPNM3, SPTB, ATXN7L1, SHROOM1, MAMSTR, RAB44, THRA, OXT, ZNF423, GYPC, GPR68, IQCE, DDR1, KCNQ1, TMEM184A, XK, TFR2, HAMP, SLC19A1, TSPAN4, LY6G5C, HIF3A, PNPLA2
Column: 12967_2026_8824_MOESM5_ESM.pdf-1-genes

Genes (44): NADK, NR1H3, S100A9, MARK2, SLC16A3, CCDC9B, OXER1, TBC1D32, XXYLT1, ZNRF1, ACOT11, SLC22A11, LRRN4CL, MYO9B, FAM180B, NXPE3, VAC14, LOXL4, BEST1, PLAAT5, CAMSAP1, PLOD3, LRRC75A, TNFRSF8, NFAM1, ELANE, TMEM52, LYSMD4, SYCN, PWWP2B, PYGM, TEX22, XK, KCNIP1, CD59, AQP3, MAP3K11, DEPDC5, TNK2, NOS3, ARHGAP27, GNG11, IGFBP4, THRA
Column: 12967_2026_8824_MOESM5_ESM.pdf-2-genes

Genes (37): PXN, AP5B1, CASZ1, OSBPL5, GAS2L1, GRK2, SGCG, SLC67A2, SMPD3, TBC1D10A, TLDC2, CDHR3, GTF2IRD1, PEMT, GLP1R, ITPK1, LRRC2, UNC93B1, HM13, SLC48A1, RASGEF1C, CD72, PCCB, SLC35H1, NEK3, GFOD2, FCN3, NHERF2, AP2M1, CDHR2, SLAMF8, GSE1, TSPAN3, ALDH1L2, VAC14, XK, GFRA2
Column: 12967_2026_8824_MOESM5_ESM.pdf-3-genes

Genes (39): NME4, KIF21B, NOL4L, PXN, PARD3, ANKRD11, SIGLEC15, HTRA3, PIEZO1, SBNO2, PACSIN1, PIP5KL1, ATOH8, PLEKHG4, BEGAIN, NACC2, MMP14, SP7, RBM19, OSBPL5, SLC29A1, CIC, SUFU, SUN2, CARD10, FAM91A1, CRAT, NR4A1, MYO7A, GSE1, MAP3K20, CCND3, XK, TBC1D24, C1orf122, UAP1L1, DOCK9, RIPOR3, RXFP4
Column: 12967_2026_8824_MOESM5_ESM.pdf-5-genes

Genes (43): ADAM11, MYO9B, NEK6, LMTK1, NRXN2, LRRC8A, LMTK3, TGFB1, DLGAP4, DCTN2, LARS2, PLPPR3, ALOX5, UBR4, AHNAK, GPR157, CAMK2G, ERBB3, MGST1, ADSS1, RP1L1, HTT, ENPP7, FUOM, CHD4, MAPK8IP3, XK, MMP11, RBL2, RXRA, CACNA1C, ALDH3B1, F2RL3, ZMIZ1, PDIA6, EIF4EBP1, RALY, CHD3, SEMA4B, PLCE1, ACVRL1, MIDEAS, LIMS1
Column: 12967_2026_8824_MOESM5_ESM.pdf-6-genes

Genes (36): RECQL5, ITGB5, HVCN1, RASGRP4, DTNBP1, SH3BP5L, ZBTB45, XK, CORO2B, CLCN2, PALM2AKAP2, UNC5A, SGTA, TPST1, AEBP2, MLLT1, JARID2, BOC, ARMC12, ZDHHC1, CDH23, ZNF787, SEMA4C, CABIN1, LGR6, TPCN2, PTGDR2, MRC2, RUNX3, AGER, BEST4, ZNF777, GFRA3, PHGDH, GLTP, TCIRG1
Column: 12967_2026_8824_MOESM5_ESM.pdf-7-genes

Genes (28): SPTB, DHRS11, OPLAH, FCHSD2, RAB11FIP4, FHAD1, VPS13D, TOM1L2, CSNK1G2, PNKD, ZNF792, GPR162, SURF6, TNR, GSE1, CDK6, COPRS, ARID1B, MYBPHL, KANK2, SYNGAP1, THRA, KIAA1671, CYP4F22, LGR6, STX1B, DBI, XK
Column: 12967_2026_8824_MOESM5_ESM.pdf-8-genes

Genes (33): MAN1C1, SNX9, XK, APBA2, APBB1, DIAPH3, GSE1, RIN3, APLP2, LRIG1, PLLP, EFCAB14, ACSF3, CD99, FURIN, CACNB3, PDCD1, CHRNA1, SNX8, FAM133B, JADE2, ZNF827, PRKCD, ZNF493, TNFRSF25, PPP1R12A, FHIT, SERINC5, C1orf21, VPS13D, RAD51B, CLDND1, NR1D1
Column: 12967_2026_8824_MOESM5_ESM.pdf-9-genes

Genes (37): CORO2B, ESPNL, ZFP57, VPS53, TRIM61, XK, OXT, CFAP74, HIF3A, MMP14, ATP11A, FAM171A2, SLITRK5, SPRED3, LRCOL1, CCDC17, MRPL28, TMEFF2, MFSD2B, PPFIBP2, GPLD1, ST8SIA1, ZFYVE28, C1orf35, VSTM1, KRT27, PKP3, PLEKHH3, SLC35F3, LHFPL1, GPR88, ZNF423, CIAO3, LHX6, IGF2BP1, GTF3A, DLGAP1
Column: 12967_2026_8824_MOESM5_ESM.pdf-10-genes

Genes (15): IGSF1, LRPAP1, POU5F1, GRIK5, NHS, PLD3, KCNK15, RBFOX1, XK, FAAP20, PON1, PRKCZ, CATSPER4, SLN, DUSP15
Column: 12967_2026_8824_MOESM5_ESM.pdf-11-genes

Genes (37): XK, SSC5D, ATP2B2, GARIN1B, OR11A1, DDO, PNMA8C, BMP7, MUC4, TMEFF2, BMF, NELFB, IKZF2, SLFN12, MARCHF8, KCNE4, PNMA8A, LDHD, FFAR4, HOXA1, NFIX, PLEC, CIMIP2B, PREX1, CHI3L1, KCNG1, SLC6A3, BANP, HSPA12B, KRTCAP3, DTNA, ADCY9, ZFYVE28, SLN, PIEZO2, H3C6, CTU2
Column: 12967_2026_8824_MOESM5_ESM.pdf-12-genes

Genes (13): GPR88, SLN, XK, PIEZO2, FAM171A2, TMEFF2, KCNG1, DLGAP1, BMF, CFAP74, ZFYVE28, ANKH, SPRED3
Column: 12967_2026_8824_MOESM5_ESM.pdf-13-genes

Genes (42): IL1R1, NTNG1, CLUH, SPMAP1, MAST4, RSL1D1, OR4P4, PRTN3, RCAN2, TRIM7, DES, PGAP3, DNALI1, ZAN, HPS4, SMTNL2, NSD1, ADGRA1, C19orf47, OXT, FBXO47, TUT4, TMEM182, PIEZO1, LOC730098, HIGD1A, ALDH5A1, DENND4C, PPP4R2, LYNX1, HIF3A, TMPRSS9, SLC22A12, NARF, PRPH2, ZNF254, AMIGO3, SPRED3, TMEM184A, SLC19A1, PMAIP1, ZBTB44
Column: 12967_2026_8824_MOESM5_ESM.pdf-14-RefGene_name

Genes (41): PPP4R2, ZNF575, SLC22A11, TIMM13, HYAL2, HLA-F, PMAIP1, RTEL1, TUBGCP3, TCL1B, PDZD7, CAT, ALDH5A1, RHBG, DUSP16, MARCHF3, IL1R1, REPIN1, SPMAP1, SFRP4, H1-0, TMEM119, NR1H3, DCAF12L1, NUP188, ZBTB12, ABHD17C, LY6G5C, IFT172, RPL37, LOXL4, ABR, DPY19L1, ALDH1L2, IER3, MAPK8IP3, HOXC8, ITPK1, LYNX1, USP35, SREK1IP1
Column: 12967_2026_8824_MOESM5_ESM.pdf-15-RefGene_name

Genes (33): SLC35F3, RNF19A, DDAH2, HHIP, SPRED3, TSG101, ANXA3, ITGAE, DCAF12L1, HIF3A, ZNF684, PGLYRP2, ESPNL, GDF1, ABR, MRPL55, ADAMTS4, MAST4, NFIA, RGS3, OSGIN1, GGCT, MKRN2OS, MIGA2, SLC25A25, ETFBKMT, RAMAC, PLSCR1, KCNA3, LMAN2L, MRGPRE, SLC51A, KLHDC7B
Column: 12967_2026_8824_MOESM5_ESM.pdf-16-RefGene_name

Genes (38): MMS22L, CYP7B1, RARA, ESS2, MAP3K1, F2RL3, SEMA3B, IER5, SNX29, SNRPF, POMK, LDLRAD2, THUMPD2, ADAM32, ABHD14A, PRMT1, MAST4, ABR, ZNF662, GNG11, TPM2, TRIM46, HMCES, B3GNT3, TELO2, TMEM150C, RHBDD2, FBXL18, SLC22A11, ADIRF, NEK3, LOC730098, DPY19L1, ATP6V0A2, PECAM1, NSD1, DEPDC5, MRPL55
Column: 12967_2026_8824_MOESM5_ESM.pdf-17-RefGene_name

Genes (43): LRRC24, MAP3K6, AKAP8L, GTF3C5, C2CD4A, PCDHB7, RBMS3, ARHGEF15, SHROOM1, ADM2, LIG4, SLC19A1, PLAAT5, LY6G5C, ABCA2, CDH7, CHD5, ANKRD23, LRRC2, STARD3, TBC1D32, TMPRSS9, PWWP3A, RHEB, MYO1C, CERS6, FSCN1, HYLS1, MAST4, MATN4, ADIRF, CERS1, CCNO, SPMAP1, OXT, SPRED3, IGFALS, PTGR2, ZNF606, ICMT, TPI1, APIP, OGDH
Column: 12967_2026_8824_MOESM5_ESM.pdf-18-RefGene_name

Genes (32): ARL5C, PRR3, RNF19A, NR1H3, LRRN4CL, LYNX1, CAVIN3, ERCC6, PLEC, TNNT1, SPNS3, NT5C, FOXP1, CHMP6, RBCK1, GPT2, GPR85, CRIP3, RALGDS, TRPC4AP, ADAM11, ANGPTL2, IL1R1, IQANK1, HDHD5, REPIN1, OXT, PLSCR1, PSME1, SUMF1, JPH4, HGF
Column: 12967_2026_8824_MOESM5_ESM.pdf-19-RefGene_name

Genes (36): ZNF83, ANK1, LBH, HAVCR1, SLC12A9, JOSD1, MAGEB3, BEST1, NDUFS6, CIB1, MMADHC, ANKRD13B, ATL1, FHL5, RXRA, C19orf47, GK, EPB41L1, FAM78B, SPIDR, KLHL21, NSD1, KCNAB3, OSGIN1, OXT, SERGEF, MAP4K3, TUSC1, TRIM7, HSPA4L, MATN4, TAF3, ABR, HHIP, EDARADD, IGSF9
Column: 12967_2026_8824_MOESM5_ESM.pdf-20-RefGene_name

Genes (35): RGS3, WFDC2, RTEL1, IL36R, ADCY3, SLC35E4, ORMDL3, DNALI1, HOXB5, OPRL1, CATSPER4, PYGM, RASSF2, FLOT1, ASPRV1, GNG11, LRRC75A, LY6G5C, KIF3C, PLEC, PNPLA2, IGFBP4, SGCG, NDRG2, ZFPM1, GPR68, NHSL3, RB1, PSMD11, NR1H2, TMEM204, LAMB2, ATXN7L1, ZNF625, PXN
Column: 12967_2026_8824_MOESM5_ESM.pdf-21-RefGene_name

Genes (37): SUSD5, ITPK1, MTX1, KCNIP1, TMEM161A, USH1C, RELA, GFRA2, LRPAP1, GATA2, GRAMD2A, PUF60, RREB1, C2orf69, RFPL2, ITIH1, ENTPD7, GFOD1, SNRPD1, MYL9, SNX22, TREML2, ZNF300, ODAD1, AK8, RHOH, GANC, RP1, FNDC5, CARHSP1, MARCHF3, CHRM1, PITPNM3, CFP, CRISP2, IL11RA, HRCT1
Column: 12967_2026_8824_MOESM5_ESM.pdf-22-RefGene_name

Genes (38): FAM111A, HHIP, PLSCR1, ABR, DUS4L, HSPA2, SBK2, RPF2, GPRC5A, ARAP3, ZNF575, LYSMD4, SLC43A2, DDIT4, CHODL, MED13L, RALGPS2, LSG1, ZNF790, PXDNL, OXT, CD302, TMEM190, PDZD8, NFATC2, FBXO47, TPM2, CRISP2, LY6G5C, ADAT1, AGAP3, EPB41L1, RBM11, RGS17, ZFP92, C3, E2F4, SYAP1
Column: 12967_2026_8824_MOESM5_ESM.pdf-23-RefGene_name

Genes (37): ARB2A, SYNPO2L, TTLL6, C1QL1, EGR3, SYNGR3, NHERF1, ZNF541, GSN, SRBD1, VWA7, MAP4K2, RAMAC, TRPM6, RTEL1, ZNF276, CATSPER4, ADPRHL1, IQCC, FBXO47, SSC4D, PLSCR1, SYCN, SEC24C, WNT10A, NCOA1, CALHM2, TRAM1L1, TLDC2, GNB5, CEP104, ZNF236, LZTS3, DLGAP5, RAPGEF3, ZSCAN21, SEMA3B
Column: 12967_2026_8824_MOESM5_ESM.pdf-24-RefGene_name

Genes (31): FBXO47, ASH2L, REEP4, TBC1D9B, MYO1C, TBC1D32, GNG12, FAM91A1, RBM47, LRRC24, EDARADD, MATN4, NDUFS2, MEX3B, ARHGAP27, SNX33, SLC39A14, MAP1LC3A, SUN1, GSTA4, LAMA4, RGS3, ZNF331, ZNF513, LRPAP1, TESC, INF2, ST3GAL5, CCDC17, GK, ARAP3
Column: 12967_2026_8824_MOESM5_ESM.pdf-25-RefGene_name

Genes (35): OXT, GYPC, NT5C1A, LYNX1, POLD3, IQSEC1, BRAP, NUP93, AKR1C3, RUNX3, SSTR4, ZNF777, FGF2, ZBED3, PTPN7, VWCE, TSHR, GJD3, CFDP1, C1orf35, TOM1L2, SRSF12, RALA, AQP3, ST6GALNAC4, VKORC1L1, SNCG, DDIT4L, MINPP1, GNAS, DHRS13, ADAP2, LRPAP1, NLRP6, HSP90AB1
Column: 12967_2026_8824_MOESM5_ESM.pdf-26-RefGene_name

Genes (35): SREBF1, TDRD5, ARHGAP27, GPR85, ZNF670, CABYR, MTX1, ANP32B, C1orf116, SRPK3, CYB5R3, DOC2A, ANKRD34B, DDAH2, GAS2L1, ASIC1, COX7B, PACS2, S1PR3, SACS, MED12, RPSA2, MSLN, SGIP1, S100P, CFAP73, IL11RA, NLGN3, CCDC183, SLC45A4, SOD2, RTEL1, SEMA3B, NWD1, PICK1
Column: 12967_2026_8824_MOESM5_ESM.pdf-27-RefGene_name

Genes (36): BRCC3, UPRT, C5orf24, MED24, RPF2, MAP7D2, FGD3, NUP58, DCAF12L1, HACL1, ENTPD7, PAG1, GRHL3, WNT7A, PHKG1, DPH7, DIAPH2, GATA3, IGSF9, TTLL10, ZER1, OXCT1, TMC8, PTH2R, HIF3A, RNF19A, MAMSTR, SESTD1, GRTP1, RALGDS, ALOX15B, HPS4, RAB11FIP1, ESPNL, FLOT1, RNF11
Column: 12967_2026_8824_MOESM5_ESM.pdf-28-RefGene_name

Genes (41): CATSPER4, ADRA2B, LRRC75A, MOS, MAT1A, N4BP2L2, STAB1, REC114, LRRC23, RARA, ACACB, PITPNM3, GLYCTK, SEMA3C, ATRIP, RAPSN, SQOR, SPMAP1, TAS1R1, DXO, GCA, PLD6, EDARADD, DCAF12L2, GYPC, TCTN2, KISS1R, NCS1, CLGN, LZTS3, MGMT, ELAPOR1, SUSD5, CCDC17, DOC2A, FGR, TRAM1L1, HAMP, DPF1, GRIN3A, ERCC6
Column: 12967_2026_8824_MOESM5_ESM.pdf-29-RefGene_name

Genes (30): GALE, CNNM2, MYCL, SRP9, GDF7, GCFC2, AMH, DCDC2C, CNTLN, TGFB3, LDLRAD4, GABRB3, TDRD5, SAMD15, PLEKHG3, LY6K, LCA5L, BRCC3, EID1, C16orf96, RAB3IP, SLC52A3, IL3, APCDD1L, ADORA2A, SNX8, EEF2K, STK3, BTG3, GPD2
Column: 12967_2026_8824_MOESM5_ESM.pdf-30-RefGene_name

Genes (35): CREG1, TOP3A, CPT1C, SPACA9, SGCG, KCTD13, CLDN12, PNPLA2, NFATC2, TPD52L2, IER5L, SEMA3B, MICALL2, OSCAR, CCDC17, CRLF1, PMAIP1, SLC35H1, RASSF2, IFI27L1, TCIRG1, CRISP2, AGER, LYNX1, ERCC6, PLCH1, SMIM15, RFX7, ABCB8, KIF3C, NECTIN4, MEGF9, KCNK6, ADCY9, ST3GAL2
Column: 12967_2026_8824_MOESM5_ESM.pdf-31-RefGene_name

Genes (36): LTC4S, CEACAM1, CST7, ZNF48, PDZD7, RAB44, TNK2, C5AR2, CDH7, WRNIP1, PRELID3B, MEX3B, WDR81, LCMT1, KCNA3, GPD2, PLAAT5, FBXO47, DMTN, PRIM2, PFKL, SLC27A6, GOLT1A, CARNS1, ESPNL, POU6F1, DNAJA4, AJUBA, SDR42E1, PACSIN1, CAVIN1, ANK1, GRK1, CCR9, ZNF790, TRAK2
Column: 12967_2026_8824_MOESM5_ESM.pdf-32-RefGene_name

Genes (35): PTGR1, RUNX3, CPED1, EPB41, AMPD2, SIVA1, NDUFC2, CARD6, CCDC88B, NPPA, PLSCR1, ARRB2, LZTS3, NOS3, FKBP1B, MGRN1, PRKAR1B, IQSEC1, AADAT, CTHRC1, OBSL1, LRRC8D, ZNF219, B3GNT8, PGLYRP2, KDM6B, HMBS, LCE3B, BCR, GAS2L1, RFPL2, TRIM7, ZNF248, PCBP4, CBL
Column: 12967_2026_8824_MOESM5_ESM.pdf-33-RefGene_name

Genes (40): KCNH3, MARK2, CCN5, LRP3, CXCR4, SLC35H1, ZNF750, KCNK5, ASCL2, CD14, SFRP4, AKR1E2, GCFC2, THBS1, GPR27, MELK, POLD2, VEGFA, PLCD3, BAD, HPCAL1, PLSCR1, HAMP, MGMT, LRMDA, MESP1, NUDT3, FPGS, TBXAS1, MAMSTR, PRELID3B, STAT3, HES7, MCPH1, SLC35E4, PRR19, LY6K, CREBBP, NRG1, RNF39
Column: 12967_2026_8824_MOESM5_ESM.pdf-34-RefGene_name

Genes (34): AHCYL1, CSNK1E, CACNA1H, PXDNL, NWD1, ZNF575, CYB5R3, AMD1, PIK3R2, IQSEC1, SHCBP1L, SGIP1, EGR3, RNF19A, SMIM15, CEP104, HTR1B, FBXO47, MICALL2, ADIRF, SLC4A2, GREB1, MEAK7, POLR2M, WDR59, ZNF99, PPIB, C8orf88, SPMIP6, ABR, PITPNM2, PAFAH1B1, CARHSP1, PGLYRP1
Column: 12967_2026_8824_MOESM5_ESM.pdf-35-RefGene_name

Genes (43): RPP21, EDN2, ISCA1, CDK2AP1, P4HB, GYPC, FLII, DUSP3, WDR19, ARRDC2, SLC39A14, AFAP1, PLEC, SSTR4, ADAM32, ANK1, MGMT, LYNX1, BMPR2, PNPLA2, TBC1D23, UNG, NHLRC4, CDKL5, SIX1, ANKRD53, ACADL, SHISA2, GABRB3, CD2BP2, KDM6B, EXOC3L1, ABI2, FAM8A1, ERICH6, DMTN, SP4, ARMC9, CCN5, MMS22L, FHL3, SLC2A10, GPR68
Column: 12967_2026_8824_MOESM5_ESM.pdf-36-RefGene_name

Genes (34): STYK1, PROM2, TMEM79, ANKRD33, CDHR2, UQCR10, BNIP3, PDE4C, TNFRSF8, PDSS2, ADM5, CYB5R3, KMT5A, USP18, ERP44, CCN5, PCSK1, MOGS, ZNF792, PJA1, SKAP1, SLC38A4, NOTCH1, ATP13A2, FCGRT, QDPR, IRF4, GPR3, LHX8, PVALB, ALG1L2, SLC5A3, CENPE, PRSS36
Column: 12967_2026_8824_MOESM5_ESM.pdf-37-RefGene_name

Genes (43): NEK8, MCC, FGF11, ZNF532, NDUFA11, KIF22, LRRN4CL, CLSTN1, DNAJA4, SLC35A1, PHACTR1, CCDC9, RRP15, ALDH5A1, MICAL1, RTEL1, MGMT, LTC4S, GPD2, HES2, TK2, CRYBB1, CCDC15, RAB44, ZNF74, RPSA2, AQP6, CPNE2, HSPBP1, ITPRIPL2, SPIB, IFNLR1, TBX3, CAPS2, PLEKHA3, FAM216B, POU2AF2, ATP2C1, CDK2AP2, RNF180, ENKUR, DERA, SLC46A1
Column: 12967_2026_8824_MOESM5_ESM.pdf-38-RefGene_name

Genes (38): SH3BP5L, TMEM177, BICD2, VPS29, KRTAP5-5, PRPF8, PHKG1, CKAP2, SKAP1, ORM2, SHISA4, COL9A1, LYSMD4, ESPNL, NEK11, SH3KBP1, PTCH2, CDH17, DMGDH, AS3MT, NXPH1, KCNH2, KTI12, CRYGD, KLRD1, RIN2, ZBTB18, ZNF878, RBP4, ESM1, PRRG3, GGCT, LY6K, NCOA1, GRK2, ITPRIPL2, NOL3, PIGZ
Column: 12967_2026_8824_MOESM5_ESM.pdf-39-RefGene_name

Genes (43): SLC38A5, KLRD1, CHRNA5, EIF4G1, TENT5C, ZNF276, CD7, HS6ST1, SLC9B2, TUT7, CLCF1, TAF8, WDR97, SHROOM1, PANK2, DPP6, ZNF662, DGKD, DOC2B, KHK, EID3, ZNF264, DPPA5, COPS9, POU5F1, MRM3, SLC38A4, LAMA1, TMEM163, SLCO3A1, ENTPD7, FBXO42, TNRC6B, SHTN1, SDHAF1, NPAP1, S100A4, PHF19, RAB40A, H3-3A, MAT1A, HIC1, HNRNPH3
Column: 12967_2026_8824_MOESM5_ESM.pdf-40-RefGene_name

Genes (35): CCDC9B, NADK, IGFN1, RREB1, PAEP, B3GNT2, KIAA1549, INF2, SRPK3, ELANE, COTL1, GIT1, TVP23A, PSD, GPRC5A, UIMC1, SLC35C1, PTPRH, P2RY6, EEF1E1, NR4A1, RWDD2B, AMIGO3, EVA1C, SMIM3, NEO1, ECSIT, VTCN1, CDH18, EHMT1, PRSS23, ANKRD54, RBFA, ERCC6, GPAT4
Column: 12967_2026_8824_MOESM5_ESM.pdf-41-RefGene_name

Genes (31): MTRR, TBC1D32, UGDH, FCN3, RAB44, PWWP2B, MRM1, CCDC175, LYPD5, PPP1R18, EGFLAM, LAMB2, MIA3, ESR1, PRR23E, IFT172, FAM13A, ADPGK, ANGPT2, TMOD4, REST, GDF2, VARS2, MUC5AC, PHAF1, SPMAP1, EDARADD, RBM12, TOM1, PGLYRP1, FBXO47
Column: 12967_2026_8824_MOESM5_ESM.pdf-42-RefGene_name

Genes (43): ANKRD54, B3GALNT1, SLC5A3, GAS2L2, ABCE1, MS4A3, NFIA, LRRC61, DCUN1D4, UBALD1, HAPLN4, B4GALT5, ANKRD33, NAP1L3, SMAP1, MINPP1, ZNF148, TNNC2, MLLT6, SLC39A4, SMPD2, ADAM30, RUSC1, RHEB, BICRA, PHKG1, NKX2-5, FERMT3, HYAL2, B3GNT9, DHRS4L2, LPCAT1, SFXN4, ZNF703, PRMT7, ENKUR, SSR3, UGCG, ZNF648, RIC8B, KIAA0319L, TCF4, LTBR
Column: 12967_2026_8824_MOESM5_ESM.pdf-43-RefGene_name

Genes (35): MFSD8, PLAC8L1, MSC, HIF3A, LYSMD2, TSPAN6, HIGD1A, IRS4, DLEU7, ZNF619, C10orf95, ABCB8, SLC35D4, ZBTB26, ZMYM5, MATN4, GYPC, RAB3IL1, ZBTB16, RNF180, MT1H, GNA11, AGAP2, NLRP4, TRPV3, SLC12A9, ANKRD54, CYP2J2, CAPG, DOC2A, LYPD4, TMEM225B, SPON2, NTMT1, CERS1
Column: 12967_2026_8824_MOESM5_ESM.pdf-44-RefGene_name

Genes (36): SLC17A9, TASOR2, SLITRK4, TIGD3, MLYCD, RNF103, OXT, USP47, RPL31, ZNF154, RTN1, XRCC3, DNAAF9, RNGTT, FABP5, SLC9B2, PKM, CHD5, TMEM184A, ZNF620, MYLK3, CNNM1, RARRES2, ZNF749, PAK5, CFAP69, MAP1LC3C, VCAN, SDHAF1, PAFAH1B3, CARD11, FBXL18, PRAM1, TRABD, PHKG1, FMNL2
Column: 12967_2026_8824_MOESM5_ESM.pdf-45-RefGene_name

Genes (20): ECRG4, NPB, GP5, CAVIN1, CDK5R1, ADIRF, EFHD1, MMP14, LCA5, LPIN1, MIB2, KIF21B, LPP, SLC46A1, ANKRD34A, BICRA, MPIG6B, RUNX1T1, MAJIN, CALCB
Column: 12967_2026_8824_MOESM5_ESM.pdf-46-RefGene_name

Genes (65): PSENEN, LIMA1, RPS27L, OVOL1, RPS29, FHL2, CSAD, MTIF3, NDFIP2, URI1, CEBPZ, ATP13A1, FAM13C, TEX30, SH2B1, KRTAP9-8, CAMTA1, WDR20, PHB2, RUNX3, H2BC12, CD63, TGIF1, DNAJC18, ATL1, HDLBP, INVS, CCND2, STK16, ERC1, NXF1, SETMAR, NSA2, BTF3L4, TYK2, CDKN1C, TFR2, RCBTB1, PRKD2, BLM, DOLK, ZNF180, C19orf25, KATNA1, IGF1R, CCT6A, ALAS1, CASKIN2, UTRN, NCDN, CCT2, CACNA1C, TCHP, KIAA0825, PAPSS2, DDX20, ZNF493, TOR1AIP1, TAF1D, MRPS24, YES1, CARHSP1, MTNAP1, USP32, PSMD9
Column: 12967_2026_8824_MOESM5_ESM.pdf-47-RefGene_name

Genes (59): SMPD1, ASAP1, PIP5K1B, GBA1, PARP1, RIC8A, C1RL, PHAX, PSMD3, TRIM27, THOC1, KPNB1, VPS26B, CTSA, HNRNPA0, SMIM29, PRKAR1A, BCL2, YTHDF2, DHX16, TTC9, ATG16L1, H2AX, SLC12A2, ABCC5, EIF2S3B, MDM2, ANK2, KIAA1191, PRDX5, ASCL2, ETV6, HEATR3, F12, GNB2, OMA1, SREK1, ELL3, SNRPG, RAPGEF2, TCTA, DPP8, IFT74, TSEN2, MYCBP2, RPF1, RAB37, CD82, CD247, TIGD5, VPS16, XPC, STAT5B, TMED5, NUDT19, ZNF410, KLHL12, EMX1, RHOT2
Column: 12967_2026_8824_MOESM5_ESM.pdf-48-RefGene_name

Genes (57): NT5C2, MAD2L2, CCNDBP1, TLCD2, GEMIN8, SECTM1, ARID5A, FAM174B, ZFAT, RB1CC1, KIFC1, PLXNC1, WFS1, LIMA1, SLTM, GSE1, CDKN1C, RASSF5, DDX19A, HSPA5, FAM133B, WDR11, SLIT1, TRAF7, VDAC2, CAMTA1, HAND1, SLC25A36, TAMALIN, KIAA0232, KCNK1, SMARCB1, PAIP2, PRR7, SCFD2, B4GALNT1, HERC3, UBIAD1, SPHK2, PLCB3, POLR3G, NDUFV1, ARPC5, NFATC2IP, ZC3H8, PAQR4, GSX2, ARHGAP22, UBFD1, MFN2, PNRC2, ABCB10, COA1, CCND1, ODR4, CNOT2, FAM177A1
Column: 12967_2026_8824_MOESM5_ESM.pdf-49-RefGene_name

Genes (51): SDCBP, VPS37B, POLR3K, PPP1R12B, HIPK3, PREX1, NLE1, ZPR1, DDX46, TP53I3, TNIP2, VSIR, EP400, BAX, TMBIM4, FGD5, RGL2, PHPT1, ARMC5, LINGO2, P4HB, ADGRF3, FOXJ2, DYRK1A, KCNC4, ADCK5, B3GNT2, ARL2BP, SDHAF3, GTF3C5, S1PR1, SNRPD1, NAA35, PPP2CA, PLAT, ACTR3C, SRGAP3, AMPD3, COQ8B, DEPDC1B, ICA1, PSG2, RPS15, SPATS2, COA8, HEMK1, AP3S1, TCF7, DDX41, PSME3, ZNF335
Column: 12967_2026_8824_MOESM5_ESM.pdf-50-RefGene_name

Genes (41): FTH1, TENT2, TLE3, UPF2, HSH2D, SPATS2L, PTGS1, ACAP2, EIF4A2, SLC37A4, SAMD12, SELENOM, FAR2, ALKBH3, ORC3, DCLRE1C, ATXN1L, WNT10A, MRRF, PYROXD1, ABCG4, FBXL13, TRIM27, USF3, DNAJC21, GPR137, CYSTM1, NCOR1, RDH14, AP4E1, AKR1A1, OR2C3, ELOVL6, EPHA1, PCYT2, POMC, STX12, ATP6V1E2, ANKRD30B, PNRC2, ACBD3
Column: 12967_2026_8824_MOESM5_ESM.pdf-51-RefGene_name

Genes (44): H1-2, SEC24A, MACROD1, CTIF, DAXX, ZNF598, MRPL18, SHH, RORA, GCNT4, WASF3, ADGRG4, ALK, ANG, ADGRA2, EIF4A2, TMUB1, SULT1A4, TMEM161B, GPC5, EXOSC9, MAP2K6, SLC10A7, DHRS13, APBB1, TCEA1, HMGA2, CCDC22, NPR3, SNN, ME2, TNFRSF19, ALG14, CDKN2AIP, KIAA0232, RAP1B, SLC16A6, DDX6, ANP32A, COASY, LMAN1, TSHZ1, TYSND1, CAMTA1
Column: 12967_2026_8824_MOESM5_ESM.pdf-52-RefGene_name

Genes (46): VWCE, S100A6, UBE2I, FGFR4, STOX1, GNL2, MTERF2, TMOD2, SCAMP2, AFF1, TRAPPC3, METTL13, FAM162B, ACOT6, NAXD, KLHL8, SOX4, KRAS, AADAT, HMGN2, NCOR2, CARMIL2, DUSP10, BTN2A1, OAF, PTCD2, PTPN13, EDNRB, QPCTL, POLE4, SLC19A2, ASRGL1, EXT2, ZNF556, HES7, NOTCH4, SHKBP1, MTFR2, ETFDH, SUGP1, TTC21A, WDR83, PRDM2, CDC25A, MAFF, CATSPERD
Column: 12967_2026_8824_MOESM5_ESM.pdf-53-RefGene_name

Genes (39): RPS6KA5, ARHGAP45, TNRC6A, ZNF248, TUBA4B, FAM151A, AURKA, CPSF2, TIGD7, CYP2U1, FAHD2A, BTAF1, PTGR2, TBL3, DAXX, ENTPD8, SIX2, TFCP2L1, NF1, GEMIN4, TAF1C, HOXC10, ACADVL, POLR1D, GIMAP7, S100A8, COPRS, RTN3, NKTR, CS, GNA13, COLGALT1, ATM, MPI, TOR1AIP1, ZNF410, APRT, FBXO33, MAN1A1
Column: 12967_2026_8824_MOESM5_ESM.pdf-54-RefGene_name

Genes (30): WDR45B, NECTIN3, ZNRF1, MIB1, TRANK1, PRPF40B, IWS1, NUDT17, SEMA4F, POLR2B, SPDL1, FTSJ3, TPRKB, PABPN1, ZSCAN25, SLC15A4, TNFAIP8, ZMYM5, STK35, REST, FAM76A, SIAE, CFAP97D1, RSU1, PARPBP, STAT1, TRABD, NPHP1, CHD1L, BKGD
Column: 12967_2026_8824_MOESM5_ESM.pdf-55-RefGene_name

Genes (40): SRGAP1, PFN2, MLH1, EDRF1, MPIG6B, PPME1, H3C11, ZFAND5, SKAP2, SGCB, CLK2, EXT1, HIBCH, SEC22B, SETDB1, UBE2D3, MUTYH, GCAT, BAG5, OSGIN2, UQCRFS1, FAR1, SLCO5A1, SEC31B, ZNF365, THAP5, FURIN, SPRR2D, ZRANB2, LENG9, NRIP3, SLTM, FAM133B, OR4S1, CENPL, APOBEC3F, SEC14L1, DXO, ANKRD42, ABLIM2
Column: 12967_2026_8824_MOESM5_ESM.pdf-56-RefGene_name

Genes (34): LRRC37B, PRDM2, PC, PHOX2A, DDOST, HSPA8, ITGA6, CDT1, PLCD1, ZNF197, E2F3, TEDC2, MRPL14, SMAD6, DDX1, ADNP, TTC21B, AOC2, USP45, CLPB, TSC22D4, PPP1R15B, MADD, CUL2, NXT1, DCUN1D1, HSBP1L1, AGPAT2, TIPE1, TBC1D10A, ZFAND6, PUF60, DNAJC5B, HIF1A
Column: 12967_2026_8824_MOESM5_ESM.pdf-57-RefGene_name

Genes (25): CCNT2, SPATA31C2, RPL26, PPP1R2B, MED10, UHRF1, MYC, AMPD2, CLPB, SLC8A2, ZNF581, KIF15, ESYT1, ZFP1, HECTD3, GID4, FXYD7, NT5C3A, XKR6, SLC1A5, WDR55, MAP3K3, RPS15, BEND4, RDH10
Column: 12967_2026_8824_MOESM5_ESM.pdf-58-RefGene_name

Genes (42): PSMG4, CIB1, ATP6V1E2, ANKFY1, ZNF609, FNDC3A, ATF7, ARL10, CYLD, SCD, SEPTIN1, HS3ST5, HSPA2, TCAIM, MAD2L1, OAS3, DPM3, DRC11, SRD5A1, ZNF607, AASDHPPT, SPDYA, CD68, UBALD2, FGF23, HSCB, GPX7, NAA20, SLC1A5, SLC50A1, CUL2, SRM, PDP1, TRPM6, PCGF5, ABCC1, CCDC138, PTPRE, HTRA2, RUSC1, SUMO4, ASB2
Column: 12967_2026_8824_MOESM5_ESM.pdf-59-RefGene_name

Genes (38): ATG101, RANGAP1, PTK6, SSB, DPP3, ZSCAN31, ELL, RASGEF1A, TBC1D22A, U2SURP, DNAAF19, B9D1, UNCX, SEMA5B, SMIM14, PIK3R2, TSEN15, FZD10, AKR1B1, CNTRL, TAF6L, SPTB, FARSA, PTPN6, FBH1, CLIP3, DYNLT2, SLC25A6, SLC60A1, SMARCB1, SIRPG, PLAAT3, PEX26, FBXW2, AKAP5, TTC28, NARS2, CCNH
Column: 12967_2026_8824_MOESM5_ESM.pdf-60-RefGene_name

Genes (42): OPRK1, ZNF48, ADARB2, FAM151B, PEX3, NAT9, UGT8, ROCK1, USP6NL, IL19, SLF2, FOXN3, HYCC1, ZNF536, TNRC6B, C1QL2, TUBGCP2, ZBTB18, WDR6, SRRM2, GARIN5B, PPP1R1A, DTWD2, COASY, SLC20A1, SMIM14, SLC6A9, PLXDC1, TERF2, TNIP2, AKTIP, ARHGEF2, COXFA4L2, AARS2, CDHR2, SYT7, ARHGEF18, ZNF704, GGNBP2, EXOC8, MAPKBP1, INTS8
Column: 12967_2026_8824_MOESM5_ESM.pdf-61-RefGene_name

Genes (34): POLR2E, HNRNPCL1, GYG1, SF3A3, ZNF790, PROP1, CSAD, PLBD2, ELF1, NPEPL1, VCF1, TIGD3, RXRA, ANKS1A, TVP23A, AP3B2, SLAIN1, ANKDD1A, CIC, TSHZ1, NDEL1, ZBTB7C, PPP6R1, TRIM27, ZC3H11D, PRICKLE4, LBHD1, VPS37C, ISL2, ISG20, FADS3, LYRM1, DBNDD2, STK25
Column: 12967_2026_8824_MOESM5_ESM.pdf-62-RefGene_name

Genes (40): DNM2, RTN4R, ATPAF2, SLC25A13, B9D1, HNRNPK, STKLD1, DIDO1, ZNF592, IGSF3, TAF6L, WHAMM, RPS8, TMEM51, CNTN5, MTPN, SOCS2, RBM33, TMX4, POLR1E, MTHFD2L, SEC13, CMPK2, PHOSPHO1, NR2F1, NADSYN1, WDR90, TECPR2, TPM2, RYR1, CCDC15, BTG2, VPS13D, DOHH, KCNH2, MBD4, MIA2, AHCYL2, SPN, DNAI7
Column: 12967_2026_8824_MOESM5_ESM.pdf-63-RefGene_name

Genes (34): ARHGAP42, MTRES1, ZNF639, MORC2, COQ4, LETM2, BSG, KLHL32, NEURL4, CEP85, AKNA, FAM168B, ASIC4, USP6, CST1, FIBP, HECTD4, SYTL3, PPP1R16A, AIM2, ADCY5, CFLAR, PPEF1, FURIN, PHACTR2, KCNJ11, XRCC2, IGSF9B, ERVFRD-1, MAGEA10, MTX2, PREPL, ATP5PB, SRSF4
Column: 12967_2026_8824_MOESM5_ESM.pdf-64-RefGene_name

Genes (45): TAF6L, TOMM6, TNFRSF14, NUP210L, LAMP1, APP, RIOK2, LZTFL1, FMC1, FDXR, MOGS, ZNF233, CD81, KDM2B, TOM1L1, SEC22C, BBS7, CDK13, ATAD2, ZBED5, SATB1, FYCO1, FNDC4, RARG, PCNX2, OR51A4, PITPNM3, PPIB, ZBTB45, OSBPL8, SLC22A23, GTF2H5, TYSND1, SNX27, COL11A2, COL5A1, TEX13A, CD163, MTAP, SMYD4, SCLY, CRYM, NCKAP5, MTA3, NSMCE1
Column: 12967_2026_8824_MOESM5_ESM.pdf-65-RefGene_name

Genes (46): PGAM1, CDK20, SRRT, TMEM161B, PURG, ARFRP1, RPL13, ASCL2, GARIN1B, DCP1A, KLF3, AKNA, ERBB4, SOCS1, DAAM1, DMKN, MAPK1, CD160, GALE, HSP90AB1, REL, LIM2, ZDHHC14, AP1G1, SMARCA2, ORMDL1, KALRN, UBE4A, MYCBPAP, CUX1, B4GAT1, ARHGAP24, CLIC1, SPDYE3, CCND2, MOXD1, TOX2, ASB14, IGSF5, NACC2, MAST3, NF1, MAGI1, HIPK2, PRXL2A, ITGA6
Column: 12967_2026_8824_MOESM5_ESM.pdf-66-RefGene_name

Genes (31): RAG1, FAM221A, PAIP2, CFAP263, CTDNEP1, AGAP3, SLC4A2, RPS29, UGP2, BCDIN3D, GFER, CHP1, HES7, SETBP1, NEUROD1, SELENOO, CA3, ADGRG5, PPRC1, TERF2IP, SCRIB, ZNF544, HNRNPA3, SIX5, TMEM187, RND1, BSCL2, CDC20, PRKACB, TBCE, KRAS
Column: 12967_2026_8824_MOESM5_ESM.pdf-67-RefGene_name

Genes (35): EED, TGIF1, CCIN, SUMO1, PTGS1, IRF6, CHRNA7, REEP2, HEPACAM, FBXO38, AGBL2, AHNAK, IRF1, RASGRP4, MLH1, ZC3H7B, DYRK2, ATP5IF1, PIP5K1C, ADAMTS15, ZC3H14, TBKBP1, SMYD3, MIDEAS, NEURL4, INCENP, MAML2, TET3, PCID2, CPAP, CNTRL, LHX6, CCR6, SOHLH1, STX1B
Column: 12967_2026_8824_MOESM5_ESM.pdf-68-RefGene_name

Genes (37): ACY3, ARHGAP45, FOXP1, NDUFA13, ACTN1, ZNF627, NDUFS3, NFIA, PHF20, EIF4G1, TTC23, TSPAN17, DDX41, TP53I11, LAMTOR2, WDR89, ARHGAP29, FBXO11, TCF19, MRPL58, CPNE6, EFCAB14, RFLNB, PHTF2, CLCN3, ANGPT1, ERVH48-1, KCNJ11, GANAB, STAC, RAPGEF1, MNT, TRAF1, HPCAL1, PGAP1, MTG1, CHD1L
Column: 12967_2026_8824_MOESM5_ESM.pdf-69-RefGene_name

Genes (34): SNRPB2, PALM3, PILRB, PLAT, GALNT1, ATPAF1, ITPR1, TICRR, FKBPL, CEP170, PCNX3, PIKFYVE, EEF1B2, CEP41, SLC4A7, KRTAP5-7, ZNF142, ARID5B, TBX3, PINK1, MCAM, VPS4B, C4orf33, TM7SF3, TMBIM1, ATP13A1, CHAT, MAPT, KCNH4, WDR88, TNRC18, THUMPD1, GPAA1, KCTD5
Column: 12967_2026_8824_MOESM5_ESM.pdf-70-RefGene_name

Genes (27): PLEKHG4, TSPAN4, CANT1, MED31, ROPN1L, PITPNC1, CDC42BPA, PPP1R18, LCORL, ZNF584, SRRT, BAIAP2L2, NDUFAF4, NLN, INA, H6PD, GRK6, SNF8, OAZ1, HDAC4, ZBTB18, C1QTNF8, CRTAP, IMPDH1, LFNG, MYH11, MRPL17
Column: 12967_2026_8824_MOESM5_ESM.pdf-71-RefGene_name

Genes (33): CRYBG2, TTL, CDC42EP2, TMPRSS2, NME2, NOTCH4, TTBK1, PLGRKT, IHH, KCNB2, NAA25, TPSD1, SP110, ZFAND3, PLEK2, POLD3, SLC38A5, TCF7L2, RAB5IF, ARHGAP20, CIMIP2A, LCP1, RASD1, TMEM186, ERICH2, RGCC, TERF2IP, SETBP1, EIF4G1, POGLUT2, TSEN2, NOD2, EDF1
Column: 12967_2026_8824_MOESM5_ESM.pdf-72-RefGene_name

Paper: PMC13625321
